Paper: PMC7381476
Gene lists read by software from the paper's tables and supplementary files (Rummagene). Names were converted to human gene symbols, whatever the organism studied; row order is not kept.

Column: 40620_2019_Article_660.nxml--Gene
Caption: Genetic testing results were available for 76 individuals (75.**2**)  Prevalence of mutations among patients with available genetic resultsNPHS1WT1NPHS2ACTN4PLCE1COL4A5SMARCAL1LMX1BCOQ2Heterozygous carriersNo mutations
Genes (9): COQ2, NPHS1, PLCE1, NPHS2, ACTN4, LMX1B, WT1, SMARCAL1, COL4A5
